Source: Rummagene, which extracts columns of genes from supplementary tables. Genes are given as human symbols even where the study used another organism, and not in the table's order.

Genes (19): ATXN1, CCHCR1, EHMT1, ESR2, F11R, HLCS, INPP4A, KIF25, MBNL2, OPN1SW, PML, PPFIBP1, RAPSN, RETREG2, SLC1A2, SNX13, UMPS, XIAP, YES1
Column: Table_5.XLSX-Sheet1-Suppl_Table_The_set_of_genes_overlapping_between_the_civilian_and_veteran_samples_at_single_gene_expression_level_of_p_0_005
Caption: and represented by a Venn diagram in Supplementary Figure 5 and overlapping genes in **Supplementary Table 5**  The set of genes overlapping between the civilian and veteran samples at single gene expression level of p ≤ 0.005  Click here for additional data file

Genes (166): ABO, ADAM30, ADCY2, ADGRL3, AGTR2, AGXT, AHI1, ALDH1L1, APPBP2, ARHGAP22, ASCL3, B9D1, BCAN, BICC1, C3orf18, CCL4, CDC23, CHML, CLDN18, CNR1, COL6A1, COXFA4L2, CP, CRABP1, CRTAC1, CSF1, CSRP3, CXCL13, CYP3A7-CYP3A51P, DDX18, DOCK3, DYRK1A, EFEMP1, EFHD1, EFNA5, EFR3B, EGFR, EIF2S3, ELOVL6, ENTPD2, ESR1, FABP1, FAM107A, FAT2, FERMT2, FGF18, FHL5, FOSB, FRAS1, FRMD4B, FRZB, FUT9, GABRE, GAD2, GAGE1, GJB3, GJB4, GLP1R, GPR107, GPR87, GPRC5A, GREB1, GRID2, GUCA1B, GUCY2F, HACL2, HHIPL2, HIF3A, HJURP, HLA-DOA, HOXC10, HRH1, HSD3B1, HTR5A, ING2, JAM2, KCNH6, KCNJ8, KCNK15, KHDC1L, LARP6, LRRC15, LRRTM2, LYPD1, MC3R, MMP16, MRPL52, MT1M, MUC2, MYCT1, MYH2, MYO1E, MYOZ3, N4BP2L1, NENF, NRXN2, NTRK3, NTSR2, NXPE4, OSGIN2, OTOR, P3H2, PCDHA3, PCDHGB6, PER2, PLA2G6, POFUT1, POU2F3, PPFIA4, PPIA, PROP1, PRSS16, PSD, PSG3, PTCD3, PTMS, PTN, RAB17, RAB23, RALGAPA1, RBFOX2, RHEB, RIMS1, RNASE1, RNF17, RPAIN, RUSC2, SCN9A, SEC23B, SEZ6L, SFN, SHBG, SLC25A21, SLC6A3, SLCO1B3, SNTB2, SNTG2, SPATS2L, SPINK5, SPPL2B, SPRR1A, SRSF6, SRY, STAR, STAT4, STMN4, TAS2R13, TAS2R9, TAT, TBC1D16, TBC1D5, TCIM, TEAD4, TEX15, THNSL1, TIE1, TMPRSS2, TMX4, TNP2, TPM2, TSSK1B, VN1R1, YES1, ZIC1, ZNF44, ZNF484
Column: Table_4.XLSX-Sheet1-Unnamed_1
Caption: transcript, GS, MM, and gene symbol annotation for candidate hub transcripts are available in **Supplementary Table 4**  Identified hub genes for the three comparsions. Additional information such as correlation and p-values for gene significance (GS) and module membership (MM) are also presented  Click here for additional data file

Genes (1268): AACS, AAK1, ABCA2, ABHD2, ABO, ACAD8, ACE, ACIN1, ACKR5, ACOX2, ACRV1, ACSBG2, ACTC1, ACTL8, ACTMAP, ACTR2, ADAM22, ADAM23, ADAM28, ADAM30, ADAMTSL3, ADCY1, ADCY2, ADD1, ADGRF1, ADGRF5, ADGRG1, ADRA2C, ADRB1, ADRB3, AFG2B, AGBL3, AGFG2, AGTR2, AGXT, AHCYL1, AHI1, AHSA1, AJAP1, AK2, AKR1C3, AKR7A3, ALAD, ALB, ALDH1A2, ALDH3B2, ALDH7A1, ALG8, AMN, AMPD1, ANGPT1, ANGPT4, ANGPTL2, ANGPTL7, ANK2, ANKLE2, ANKRD26, ANKRD36B, ANKRD6, ANTXR1, AP1M2, AP1S1, AP2S1, AP3B1, AP4E1, APBB2, APH1A, APOD, APOE, APOH, AQP6, ARF5, ARHGAP19, ARHGAP28, ARHGAP33, ARHGEF12, ARHGEF15, ARHGEF26, ARHGEF4, ARIH1, ARL4D, ARMC9, ARPC2, ARSL, ARVCF, ASB6, ASCL3, ASIC2, ASIP, ASS1, ASTE1, ASTN2, ATF6, ATG10, ATG12, ATN1, ATP13A3, ATP5F1C, ATP5F1D, ATP6V0E1, ATP6V1E1, ATP6V1G2, ATR, ATRX, ATXN1, ATXN3, ATXN3L, ATXN7L1, AVPR1A, AVPR2, AXL, B3GALT1, B3GALT4, B4GALNT1, B4GALT2, BAG5, BAIAP2, BAIAP2L2, BAZ2A, BBX, BCAN, BCL2L11, BDH1, BGN, BHLHE40, BICC1, BLK, BLVRA, BNC1, BOP1, BPI, BRCA1, BRCC3, BRF2, BRINP2, BTD, BTG3, C11orf24, C1S, C1orf50, C4BPB, C8B, CAB39L, CACNA1A, CACNA1F, CACNA1G, CACNB4, CACNG4, CACYBP, CADM4, CALCR, CALD1, CALM1, CAPN2, CASR, CBFA2T2, CBX1, CCAR2, CCDC6, CCDC85B, CCHCR1, CCL18, CCL27, CCN5, CCND2, CCNE2, CCNP, CCR1, CCT2, CCT5, CD180, CD34, CD40, CD44, CD55, CD84, CD93, CD99, CDADC1, CDC25C, CDC34, CDC45, CDC5L, CDC6, CDH6, CDHR2, CDKN2D, CDR2L, CDS2, CDSN, CEACAM6, CEL, CELA3A, CELF1, CELSR3, CENPN, CEP295, CEP72, CEP97, CETN1, CFAP410, CFTR, CHAF1A, CHD5, CHERP, CHGA, CHGB, CHIC2, CHM, CHML, CHPF2, CHRM2, CHRM4, CHRM5, CHRNA2, CHRNA6, CIITA, CITED1, CIZ1, CLCA2, CLCN4, CLDN11, CLDN16, CLEC4A, CMA1, CMKLR1, CNOT3, CNOT4, CNOT7, CNOT9, CNP, CNTN5, COCH, COL18A1, COL2A1, COL4A1, COL6A3, COL8A2, CORO2A, CPLANE1, CPLX3, CPM, CPNE7, CRABP1, CRAT, CRISP1, CSE1L, CSHL1, CST1, CSTPP1, CTLA4, CTRL, CX3CR1, CXCL12, CXCL2, CXCL3, CXCR3, CXCR4, CYB5A, CYP11A1, CYP1A1, CYP2E1, CYP2W1, CYP3A4, CYP3A7-CYP3A51P, DARS2, DBP, DBT, DCAF13, DCAF15, DCAF16, DCAF8, DCBLD2, DCHS1, DCT, DCX, DDR1, DDX18, DDX51, DEDD, DENND2D, DGCR6L, DHX9, DIO3, DIPK1A, DKK1, DLAT, DLEC1, DLG3, DLX4, DNAAF11, DNAJC4, DNASE1L3, DOCK4, DPAGT1, DPF1, DTNA, DTNB, DTX2, DUS2, DYNC2LI1, DYRK1A, ECPAS, ECSIT, EDA, EDNRA, EDRF1, EED, EEF1A1, EFEMP1, EFNB2, EGFR, EGR1, EHBP1L1, EHMT1, EIF1AY, EIF2S1, EIF3M, EIF4E2, EIF5B, EMILIN1, EMX2, ENDOU, ENO3, ENSA, EPB42, EPHA4, EPHB4, EPHX3, ERAP1, ERBB2, ERG, ERO1A, ERO1B, ERP44, ESR1, ESR2, ESRP1, ETF1, ETNPPL, ETV1, EXOSC2, EXOSC9, EZH1, F10, FA2H, FAAP24, FABP7, FAM120A, FAM120C, FAM163A, FAM171A1, FAM174C, FAM216A, FAM32A, FANCA, FAP, FARP1, FARSA, FAXDC2, FBLN1, FBN2, FBXL18, FBXL5, FBXO17, FBXO21, FBXO22, FBXW11, FERMT2, FEV, FGB, FGD1, FGF13, FGF14, FGF23, FGF9, FGFR1, FGFR2, FGG, FHL1, FHL5, FKRP, FLAD1, FLII, FMO5, FOXA2, FOXC1, FOXF1, FOXJ3, FOXL2, FOXO4, FRMD4B, FRMD8, FRMPD1, FST, FTH1, FUT9, FXYD2, FZD1, FZD7, G0S2, GABRA1, GABRA3, GABRB2, GABRE, GABRQ, GAGE1, GAL, GAL3ST1, GALNT2, GAPDHS, GAS7, GATB, GBX2, GCK, GCNT2, GDF15, GDPD5, GGA2, GIMAP4, GIP, GJA5, GJB3, GJB4, GJC1, GKN1, GLRX3, GLYAT, GMIP, GML, GMNN, GNA14, GNAO1, GNAS, GNB1, GNG13, GNG5, GNL3L, GORASP2, GOSR1, GPD1L, GPD2, GPKOW, GPR17, GPRC5D, GRB10, GRB2, GREB1, GRID2, GRIN1, GRK2, GRK4, GRM3, GSTA1, GUCA1A, GUCA2B, GUCY2F, GUK1, GYG2, GZMM, H1-2, H1-4, H2AC14, H2AC8, H2AZ1, H2AZ2, H3C12, H3C6, HDAC6, HFE, HGH1, HHIPL2, HIF1AN, HIPK3, HLA-C, HLA-DOA, HLX, HMGA1, HMGN1, HMGN3, HMGN5, HMGXB4, HMMR, HNF1B, HNF4A, HNRNPD, HNRNPH3, HNRNPL, HNRNPUL2, HOMER1, HOMER2, HOXA3, HOXB6, HOXB7, HOXC10, HOXD1, HOXD12, HPGDS, HPN, HRH4, HSPA4, HSPA8, HSPD1, HSPH1, HTR1F, HTR2A, HTR2B, HTR3A, HTR5A, HTRA1, ICAM4, ICOSLG, IDUA, IFNA4, IFNAR2, IFNG, IFT27, IKZF3, IL12A, IL12B, IL12RB1, IL19, IL1RAP, IL1RN, IL7R, ILF2, ILF3, IMPG2, ING2, ING4, INO80B, INPP4A, INPP5J, INSIG1, INSL4, IPO7, IRGQ, ITGA1, ITGB1BP1, ITGB4, ITIH1, ITM2A, ITPR3, JADE2, JAKMIP2, JAM2, JMJD6, JPH3, JTB, JUN, KANK1, KAT5, KCNA2, KCNA5, KCNAB1, KCNB1, KCNH1, KCNH6, KCNJ10, KCNJ4, KCNMA1, KCNN3, KCNN4, KCNQ1, KCTD15, KCTD17, KIAA0040, KIF25, KIF4A, KIR3DL2, KIR3DS1, KLF1, KLHL24, KLHL9, KLK1, KLK10, KLK13, KMT2D, KNG1, KPLCE, KRT4, KRT7, KRT75, KRT76, KRT84, KRT85, LALBA, LAMA2, LAMA5, LAMC2, LAMP5, LANCL1, LARP1, LARP6, LBP, LCOR, LCP2, LDLR, LENEP, LEPROTL1, LHPP, LHX6, LILRB2, LIMA1, LIPC, LMNB2, LMO3, LMX1B, LOXL2, LRCH3, LRFN4, LRIG2, LRP2, LRP5, LRPAP1, LRRC15, LRRC2, LRRTM2, LSM4, LTBP4, LY75, LYL1, LYZ, LZTS1, MAB21L2, MAD2L1BP, MADD, MAFB, MAG, MAGEC3, MALL, MAP1A, MAP1LC3B, MAP2, MAP2K3, MAP4, MAP4K4, MAPKAPK2, MAPT, MARCKS, MAT2A, MAU2, MAX, MBD2, MBNL1, MBNL2, MBOAT7, MCCC2, MCF2, MCL1, MCM4, MCM5, MECOM, MED27, MEP1A, MEP1B, MEPE, MERTK, METTL13, MFAP3, MFN2, MGAT2, MGP, MIA2, MID1, MIPEP, MKRN3, MLLT11, MLXIP, MMP11, MMP16, MMP19, MMP24, MMP26, MMP27, MNT, MOG, MOSPD2, MPL, MPP2, MRPL58, MRPS11, MS4A1, MT1E, MT1H, MT1HL1, MTA2, MTAP, MTHFD2L, MTSS1, MXD3, MXRA5, MYH1, MYH11, MYH14, MYH3, MYO1D, MYO9B, MYOM1, MYOT, N4BP2L1, NABP2, NACC2, NALF2, NARF, NCAM1, NCKAP1, NCOA3, NCR1, NDC1, NDST4, NDUFA10, NDUFAF7, NEBL, NEFM, NEK11, NF1, NFASC, NFX1, NGDN, NGF, NHLH2, NIF3L1, NKX3-1, NLRP1, NME4, NMU, NOL12, NOL4, NOX3, NPAS2, NPHP4, NPR2, NPVF, NR4A3, NRF1, NRXN2, NTM, NUDC, NUP210, NUP214, NUP42, NUP62CL, NXF3, OAZ2, OCEL1, OGG1, OGN, OLFML3, OPA3, OPN1SW, OR2F1, OR51E2, ORAI2, ORC1, OSBPL10, OSER1, OTOR, OTUB1, OTUD3, P2RX1, P2RY1, P2RY6, P3H2, P3H3, PAFAH1B1, PAFAH1B2, PAK5, PAK6, PALLD, PAPOLG, PAPPA, PARD3, PARK7, PARP2, PARVA, PATZ1, PAX2, PAX5, PAX8, PCCB, PCDHB12, PCDHGA10, PCDHGA11, PCDHGB6, PCID2, PCIF1, PCM1, PCSK1, PDCD11, PDCD6IP, PDE11A, PDE4A, PDE4D, PDE6A, PDE6D, PDE7B, PDE8A, PDGFB, PDLIM3, PDLIM5, PDLIM7, PDPN, PDS5A, PDX1, PEA15, PEMT, PEX11A, PEX19, PFN1, PGAP1, PGAP6, PGBD5, PHACTR2, PHF3, PHF8, PHKA2, PHLDA1, PI4KB, PICK1, PIDD1, PIERCE1, PIGN, PIGR, PIGZ, PIK3CB, PIK3R1, PIK3R3, PIK3R4, PIK3R5, PINLYP, PIP5K1B, PITRM1, PKD1, PKP2, PKP3, PLA2G2F, PLAAT2, PLAUR, PLCB1, PLCL1, PLD1, PLEKHA5, PLEKHM1, PLOD2, PLPP3, PLPPR2, PMP2, PNLIPRP1, PNMT, PNPLA3, POFUT1, POLB, POLDIP2, POLR2J3, POLR3C, POLR3K, POM121, PON3, PPARG, PPFIA1, PPFIBP1, PPFIBP2, PPIL6, PPP1R14B, PPP1R2, PPP1R7, PPP2R1A, PPP2R3A, PPP3CA, PPP3CC, PPP3R1, PPP6C, PRKACG, PRKCE, PRLH, PRLR, PRMT2IP, PRMT3, PRMT8, PROP1, PRPF18, PRR14, PRR5, PRRC1, PRSS16, PSD3, PSG3, PSG9, PSMA1, PSMB1, PSMD9, PSMF1, PSORS1C1, PSRC1, PTBP3, PTCH1, PTGER3, PTGIS, PTHLH, PTPN1, PTPRD, PTPRG, PVR, PXMP2, PYGM, PYGO1, QRSL1, RAB38, RAB7A, RABGEF1, RAD23B, RAD50, RAD51AP1, RAD52, RAI14, RALBP1, RALGAPA1, RALGPS1, RALYL, RANBP3, RAPGEF2, RAPSN, RARB, RARG, RASAL2, RASGRF1, RBBP5, RBCK1, RBFOX2, RBM12, RBM26, RBM48, RBMS1, RCAN2, RCL1, RDH16, REG3A, REL, RER1, RETREG2, RFC5, RGS16, RGS17, RGS5, RHEX, RHOBTB3, RIPOR1, RITA1, RNASE1, RND2, RNF130, RNF17, RO60, RPA2, RPH3AL, RPL14, RPL27A, RPL37, RPN2, RPP14, RPS13, RPS14, RPS19, RRAGB, RRAGD, RRH, RRP8, RTN3, RTN4, RUFY3, RUNDC3A, RUSC2, RXRG, S100B, S100G, SAP30, SARDH, SBNO2, SCAMP1, SCARB1, SCLY, SCN9A, SDC2, SDS, SEC14L3, SEC23B, SEC23IP, SEC63, SEMA3F, SEMA6A, SEMG2, SERHL2, SERINC2, SERPINA2, SERPINB10, SERPINB13, SERPINB4, SERPINC1, SERPIND1, SERPINI2, SERTAD3, SET, SEZ6L, SFN, SGCD, SGCG, SH3BP2, SH3PXD2A, SHBG, SHISAL1, SI, SIPA1L3, SIRT3, SIX3, SIX6, SKAP1, SKIL, SKP1, SLC12A4, SLC13A4, SLC15A2, SLC16A1, SLC16A6, SLC1A2, SLC22A8, SLC25A11, SLC25A13, SLC25A37, SLC25A4, SLC35E2B, SLC35H1, SLC39A8, SLC5A5, SLC9A8, SMAD3, SMAD5, SMAD7, SMARCA4, SMCP, SMPD1, SMPD2, SNRPF, SNTB1, SNU13, SNX11, SNX13, SNX15, SOCS5, SOX5, SP1, SPA17, SPAG6, SPARC, SPC25, SPG11, SPINK2, SPINK5, SPP1, SPPL2B, SPRR1B, SPRR3, SPSB3, SPTBN1, SPTBN2, SPTLC2, SREBF2, SRP72, SRRM2, SRRT, SRSF10, SRSF6, SRSF7, SRSF9, SRY, SSPN, SSX2IP, SSX3, SSX5, ST14, ST3GAL4, ST6GAL1, ST7L, ST8SIA2, ST8SIA5, STAB2, STAM2, STAR, STARD13, STAT4, STATH, STC1, STEEP1, STK38, STMN4, STX12, STX16, STX2, SUPT16H, SUPT6H, SV2B, SYNCRIP, SYT2, TAAR5, TACR3, TADA2A, TAF1, TAF12, TAP2, TARBP1, TAS2R3, TBC1D4, TBC1D8B, TBC1D9, TBC1D9B, TBL2, TBX1, TBX19, TBX2, TCF3, TCF4, TCIM, TEKT2, TESC, TEX13A, TEX15, TFAP2A, TFDP1, TGFB2, TGFBR1, TGFBRAP1, TGIF1, TGIF2, TGM1, TGOLN2, THOC1, THRB, TIAM1, TIMM44, TJP1, TLE1, TLK2, TLX2, TMEM109, TMEM209, TMEM259, TMEM8B, TMF1, TMLHE, TMT1A, TMX4, TNC, TNFRSF10C, TNFRSF4, TNIP2, TNIP3, TNKS, TNP2, TNS3, TNXB, TOMM20, TOP6BL, TP53I11, TP63, TPM2, TPPP, TRAF5, TRAPPC4, TRIM10, TRIM14, TRIM15, TRIM8, TRIO, TRMO, TRO, TRPA1, TRPS1, TRPV5, TSGA10, TSSK1B, TTC22, TTC23, TTC39A, TTI2, TTLL5, TTN, TUBA1B, TUBA1C, TUBB6, TUG1, TYW2, UBAP2, UBB, UBE2A, UBE2B, UBE2G2, UBE2N, UBE3C, UBTF, UBXN7, UCP2, UGCG, ULK2, UMPS, UNC5C, UNC93A, UPF1, UQCRC2, USP10, USP34, USP48, UTP18, UTP25, UTY, VAV2, VCAM1, VCP, VEGFC, VGLL1, VN1R1, VPS13D, VPS16, VTCN1, VWA8, WAC, WAS, WBP1L, WDR76, WDR77, WEE1, WHRN, WNT5A, WNT5B, WWC2, WWTR1, XIAP, XPNPEP3, XRCC5, XYLB, YARS2, YBX1, YES1, YME1L1, ZBTB38, ZBTB7C, ZC2HC1A, ZC3H14, ZFAND3, ZFAND5, ZFHX4, ZFPL1, ZMYND8, ZNF16, ZNF175, ZNF214, ZNF224, ZNF226, ZNF3, ZNF324B, ZNF335, ZNF407, ZNF44, ZNF500, ZNF587, ZNF80, ZNF813, ZNF814, ZNRD2
Column: Table_3.XLSX-PTSD_Controls-Unnamed_1
Caption: The entire list of genes with their espective gene significance and module membership correlation values across all modules identified in TE/Cont comparison  Click here for additional data file

Genes (1387): AACS, AAK1, AAMDC, AASDHPPT, ABCA2, ABCC10, ABCC8, ABHD6, ABO, ACAD8, ACAN, ACKR5, ACLY, ACOX2, ACSBG2, ACTB, ACTL6B, ACTMAP, ADAM17, ADAM19, ADAM23, ADAM28, ADAM30, ADAMTS8, ADCY1, ADCY2, ADD1, ADGRF1, ADH5, ADH7, ADORA3, ADRA2C, ADRB1, ADRB3, AFG2B, AFM, AGBL3, AGER, AGFG1, AGFG2, AGRN, AGTR2, AGXT, AHI1, AIP, AKAP17A, AKAP3, AKAP9, AKR1C1, AKR1C3, AKR7A3, ALAD, ALB, ALDH1L1, ALDH3B2, ALDOB, ALPG, ALX4, AMN, AMPD3, AMZ2, ANGPTL4, ANGPTL7, ANKFY1, ANKLE2, ANTXR1, AP1M2, AP1S1, APAF1, APBA3, API5, APOC1, APOD, APOE, APPBP2, AQP6, AQR, ARF3, ARF4, ARHGAP22, ARHGAP28, ARHGAP33, ARHGAP45, ARHGEF11, ARHGEF15, ARHGEF4, ARIH1, ARL3, ARNT2, ARPC2, ARPP19, ARSL, ASB6, ASCL3, ASGR2, ASIC2, ASIP, ASPM, ASTN2, ATF5, ATG101, ATG12, ATN1, ATP6V0A1, ATP6V1B1, ATP6V1G2, ATXN1, ATXN3L, AUNIP, AVPR1A, AVPR2, AZU1, B3GALT4, B4GALNT1, BABAM2, BAG5, BAIAP2, BAZ2A, BBLN, BBS9, BCAN, BCL2L11, BCL7A, BGN, BHLHE40, BICC1, BLTP2, BLVRA, BST1, BST2, BTG3, BUD31, C11orf24, C17orf75, C1RL, C1orf105, C1orf116, C4BPB, C8B, C8G, CAB39L, CACFD1, CACNA1A, CACNA1H, CACNB4, CADM4, CALCA, CAMK1G, CAMK2A, CAMK2B, CAMK2G, CAMSAP2, CAPN3, CARD14, CARM1, CARS1, CARS2, CASKIN2, CASP1, CASR, CBFA2T2, CBLB, CBX1, CBX2, CCDC85B, CCDC86, CCHCR1, CCL18, CCL2, CCL25, CCN5, CCNA1, CCND2, CCNE2, CCR1, CCT2, CCT5, CCT8L2, CD34, CD40, CD44, CD55, CD84, CDC14B, CDC25C, CDC27, CDC45, CDC5L, CDH4, CDH6, CDHR1, CDHR2, CDK20, CDKAL1, CDKN1C, CDKN2D, CEACAM5, CEL, CELA3A, CELF1, CELSR3, CEP295, CEP97, CERS6, CFAP44, CFDP1, CHAF1A, CHAF1B, CHERP, CHGA, CHI3L1, CHML, CHPF2, CHRD, CHRM2, CHRM5, CHRNA2, CHRNA6, CHST3, CINP, CISD1, CITED1, CLCA1, CLCA2, CLEC11A, CMA1, CNOT3, CNOT4, CNOT9, CNR1, COBLL1, COCH, COL17A1, COL19A1, COL4A1, COL6A1, COL6A3, COL9A1, COMT, COPA, COPE, CORO2A, COX4I1, COXFA4L2, CP, CPA4, CPLANE1, CPM, CPN1, CPNE6, CPSF6, CPT1A, CPT2, CRABP1, CRABP2, CRAT, CRISP2, CRLF1, CRNN, CRYBA1, CRYBB2, CSE1L, CSF2RA, CSHL1, CSN1S1, CSNK1A1, CST1, CTBP1, CTBP2, CTDSP2, CTLA4, CTRL, CX3CL1, CXCL13, CXCL3, CXCR3, CXCR6, CYBRD1, CYP11A1, CYP1A1, CYP2D7, CYP2W1, CYP3A7-CYP3A51P, DCAF13, DCAF8, DCHS1, DDX1, DDX24, DDX27, DDX51, DEFA6, DENND2D, DESI2, DGAT1, DGKG, DHCR7, DHTKD1, DHX9, DIO3, DLG2, DLG5, DMAC2L, DMP1, DNA2, DNAAF1, DNAI2, DNAJA4, DNAJB12, DNAJC6, DNAJC9, DNASE1L3, DOCK3, DOCK5, DPAGT1, DRD2, DTNA, DTNB, DTX2, DTX3, DUS2, DYRK1A, DYRK4, E2F2, EBAG9, ECE1, ECPAS, EDA, EDRF1, EED, EEF1A1, EEIG1, EFCC1, EFEMP1, EFEMP2, EFHD1, EFNA5, EFR3B, EGFR, EHBP1L1, EHMT1, EIF1AY, EIF2S1, EIF3J, EIF3M, EIF4G2, EIF5B, EIPR1, ELN, ELOVL5, EMCN, EMILIN1, ENC1, ENDOU, ENOX2, ENPP2, ENSA, ENTR1, EPB41L3, EPHB4, EPHX3, ERAP1, ERAP2, ERBB2, ERO1A, ERO1B, ESR1, ESR2, ESRP1, ESRP2, ESS2, ETNPPL, ETS2, EXOSC2, EXOSC9, EXTL1, EXTL2, F11, F11R, FAAP24, FADS3, FAHD2A, FAIM2, FAM111A, FAM114A2, FAM120A, FAM163A, FAM171A1, FAM216A, FAM32A, FAN1, FANCA, FAP, FARP1, FASTK, FAT2, FAXDC2, FBLN1, FBLN2, FBN2, FBXL18, FBXL5, FBXL8, FBXO17, FBXO21, FBXO22, FBXO41, FBXW10B, FBXW11, FCER1G, FCER2, FERMT2, FGB, FGD1, FGF1, FGF14, FGF18, FGF23, FGF6, FGFR2, FGFR4, FGR, FHL5, FICD, FKBP15, FKBPL, FLCN, FLOT1, FOXF1, FOXJ1, FRMD1, FRMD4B, FRY, FRZB, FST, FTH1, FUS, FUT1, FUT3, FUT9, FXYD3, G0S2, GABRA5, GABRB2, GABRE, GABRQ, GAGE1, GAL, GAL3ST1, GAPDHS, GAR1, GARRE1, GAST, GATB, GBX2, GCAT, GCNT4, GDF15, GFI1, GGA2, GH1, GIP, GJA5, GJB3, GJB4, GJC1, GLP1R, GLRA2, GLRX3, GLYAT, GMIP, GNAO1, GNAS, GNAT1, GNB5, GNG5, GNL3L, GOLPH3L, GORASP2, GOSR1, GPA33, GPD1, GPD1L, GPD2, GPKOW, GPM6B, GPN2, GPN3, GPR107, GPR17, GPR25, GPR39, GPR4, GPRC5A, GREB1, GRHL2, GRIK4, GRIN1, GRK1, GRK2, GRK4, GRM3, GRM6, GSG1, GSTA1, GSTA5, GUCY2F, GYG2, GZMB, H1-2, H2AC14, H2AC4, H2AC8, H2AZ1, H2AZ2, H2BC17, H3C12, HDAC11, HDAC6, HDC, HEXB, HFE, HGFAC, HGH1, HHIPL2, HIP1R, HIVEP2, HJURP, HLA-DOA, HLCS, HLX, HMGCS2, HMGN1, HMGN3, HNF1B, HNRNPD, HNRNPDL, HNRNPH3, HOMER1, HOMER2, HOXB6, HOXC10, HOXD12, HPN, HRC, HSPA12A, HSPA8, HSPD1, HTR3A, HTR5A, ICOSLG, IDS, IDUA, IFI35, IFIT3, IFNAR2, IFNG, IFT27, IGFBP3, IGSF9B, IL10, IL12RB1, IL1RAP, ILF2, ILF3, IMPG2, INAVA, ING2, INHBA, INO80B, INPP1, INPP4A, INPP5A, INPP5B, INPP5J, INS, INSIG1, INSR, IPO5, IPO7, IRF4, IRX5, ITCH, ITGA1, ITGAL, ITGB1BP1, ITGB4, ITIH1, ITM2A, ITPKA, ITPR3, IVD, JADE2, JAG2, JAM2, JPH3, KANK1, KAT5, KAT6B, KBTBD4, KCNAB1, KCNAB2, KCNB1, KCNC3, KCND1, KCNH1, KCNH2, KCNK15, KCNMA1, KCNN3, KCNN4, KCNQ1, KCTD17, KDELR2, KDM1A, KDSR, KHDC1L, KIAA0040, KIAA0232, KIF25, KIF5C, KIR2DL3, KIR3DL2, KIR3DS1, KISS1, KLHL9, KLK15, KMT2D, KNG1, KPLCE, KPNA2, KRT15, KRT16, KRT4, KRT7, KRT76, KRT85, KYNU, LAMA2, LAMA3, LAMC2, LAMP3, LAMP5, LANCL2, LARP4B, LARP6, LBP, LBX1, LCOR, LDLR, LENEP, LEPR, LGALS14, LGALS8, LHPP, LHX6, LILRA5, LILRB2, LIMA1, LIN7B, LIPF, LMNB2, LOC728392, LOXL2, LRIT1, LRP2, LRP5, LRP8, LRPAP1, LRRC14, LRRC15, LRRC41, LRRTM2, LSS, LUM, LY6E, LY6G5C, LYL1, LYZ, MAD2L1BP, MADD, MAG, MAP1A, MAP1LC3B, MAP1LC3C, MAP2, MAP2K2, MAP4, MAPK8IP3, MAPKAPK2, MAPKBP1, MAPRE3, MAPT, MARCKS, MASP2, MAST2, MAT2A, MAX, MBD1, MBNL2, MBOAT7, MCF2, MCF2L, MCL1, MCM4, MCM5, MED16, MED21, MEP1A, MERTK, METTL3, MEX3D, MFAP3L, MFN2, MGP, MGRN1, MIA2, MICAL3, MICALL1, MICB, MINAR1, MKKS, MKRN2, MKRN3, MLXIP, MMP11, MMP14, MMP16, MMP24OS, MMRN2, MN1, MNT, MOG, MPL, MPP2, MROH7, MRPL19, MRPL28, MRPL58, MRPS31, MSC, MSH6, MT1E, MT1G, MT1HL1, MT2A, MTA2, MTAP, MTHFR, MTPAP, MTUS1, MUC2, MUC5AC, MUC5B, MUTYH, MVK, MX1, MXRA5, MYH11, MYH2, MYL9, MYO1D, MYO1E, MYO3A, MYOM1, MZT2A, N4BP2L1, NABP2, NACC2, NAPA, NARF, NAXD, NBEAL2, NCAM1, NCAPH2, NCKIPSD, NCOA3, NCR2, NCS1, NDC1, NDUFA10, NDUFAF7, NDUFC1, NEFH, NENF, NES, NF1, NFATC3, NFIC, NFKB2, NGF, NHEJ1, NHLH2, NIF3L1, NIPAL2, NKX2-5, NKX2-8, NKX3-1, NLE1, NLRP1, NME3, NOC4L, NOL10, NOL3, NOL4, NOX1, NPAS1, NPAS2, NPAT, NPBWR2, NPEPPS, NPHP4, NR2E3, NR2F6, NR4A3, NR6A1, NRF1, NRG1, NRP2, NRXN2, NSMCE4A, NTM, NTRK3, NTSR2, NUDCD3, NUP210, NUP88, NXF3, NXPE3, OAS1, OAS2, OASL, OAZ1, OAZ2, OAZ3, OBP2A, OGFOD2, OGG1, OGN, OGT, OMP, OPCML, OPN1SW, OR2F1, OSER1, OSGIN2, OSM, OTOR, OTUB1, OTUD3, OVOL3, P2RX1, P2RY1, P2RY6, P3H2, PADI4, PAFAH1B2, PAK5, PAPPA, PARD3, PARP2, PARVA, PATJ, PATZ1, PAWR, PAX5, PAX8, PBX2, PCDHA3, PCDHA5, PCDHB12, PCDHGA11, PCDHGB6, PCID2, PCIF1, PDCD6IP, PDE4D, PDE6D, PDGFB, PDIA2, PDLIM3, PDLIM5, PDLIM7, PDPN, PDS5A, PDX1, PEX3, PGAP6, PGC, PGF, PGK1, PHACTR2, PHF10, PHF3, PHKG1, PHLDA1, PHLDB1, PHOX2A, PICK1, PIDD1, PIERCE1, PIEZO2, PIGH, PIGN, PIGO, PIGR, PIK3R5, PKNOX2, PKP2, PKP3, PLA2G3, PLA2G6, PLAUR, PLCB2, PLCE1, PLCH1, PLCL1, PLD1, PLEKHH3, PLEKHM2, PLPP3, PLPPR1, PLPPR2, PLXNA2, PLXNB3, PMEPA1, PML, PNLIPRP1, POFUT1, POLDIP2, POLL, POLR3C, POM121, PON1, PON3, POPDC2, POU2F3, POU3F1, PPARA, PPARGC1A, PPFIA3, PPFIA4, PPFIBP1, PPIA, PPID, PPM1F, PPP1R1A, PPP1R2, PPP1R26, PPP1R37, PPP1R8, PPP2R1B, PPP3CA, PPP3CB, PPP3CC, PPP3R1, PPP6C, PRAME, PRDM10, PRDM11, PRKACG, PRKCA, PRM2, PRMT2IP, PRMT8, PROP1, PRPF18, PRPF31, PRR14, PRR15L, PRRC1, PRRC2A, PRSS12, PRSS16, PSD, PSD3, PSENEN, PSG3, PSG9, PSMD10, PSMD6, PSMD9, PSME3IP1, PSRC1, PTCD3, PTGER3, PTH1R, PTK2, PTMS, PTN, PTPA, PTPN21, PTPRB, PTPRM, PVR, PXN, PYGM, QKI, QRSL1, R3HDM2, RAB1A, RAB23, RAB25, RAB27A, RAB7A, RABL3, RAD23A, RAD23B, RAD50, RAD51B, RALGAPA1, RALGPS1, RALYL, RANBP3, RAP1GDS1, RAPGEF1, RAPGEF2, RAPSN, RARB, RASSF2, RASSF4, RBCK1, RBFOX2, RBM12, RBM4B, RBM6, RBM8A, RBMS1, RCHY1, RCL1, RDH8, REG3A, RETREG2, RFC2, RGS12, RGS16, RGS6, RHCE, RHEX, RHOB, RHOBTB3, RIMS1, RIPOR1, RITA1, RNASE1, RND2, RNF130, RNF17, RNF186, RNF40, RNF41, RPA2, RPAIN, RPGRIP1, RPL14, RPL37, RPL4, RPLP2, RPS11, RPS19, RPS5, RPS8, RREB1, RRH, RSRP1, RTN2, RTN3, RTN4, RTP4, RUBCNL, RUNDC3A, RUSC2, RXRG, RYR2, S100B, S100G, SAMD4A, SAP30, SARDH, SAV1, SBNO2, SCAMP1, SCARB1, SCARF1, SCLY, SCN2B, SCRN1, SCRT1, SEC61A2, SEH1L, SEMA3B, SEMA3F, SEMA4C, SEMA4D, SEMA6A, SENP3, SERHL2, SERINC2, SERPINA2, SERPINA4, SERPINB10, SERPINC1, SERPING1, SET, SETD4, SEZ6L, SFN, SFTPC, SGCG, SGSH, SH3BP2, SH3BP5, SH3GLB1, SH3YL1, SHANK1, SHBG, SHISAL1, SIGLEC9, SIM2, SIPA1L3, SIRT3, SIRT4, SIX6, SKAP1, SKIC8, SKIL, SKP1, SLC11A1, SLC12A4, SLC15A2, SLC1A2, SLC22A17, SLC22A6, SLC25A23, SLC25A42, SLC26A1, SLC29A2, SLC2A8, SLC35H1, SLC39A8, SLC43A1, SLC4A7, SLC5A2, SLC6A2, SLC6A3, SLC7A11, SLN, SLURP1, SMAD3, SMARCA4, SMCP, SMR3A, SMR3B, SNRNP70, SNRPF, SNTB1, SNTB2, SNU13, SNX13, SNX5, SOCS5, SOD3, SP100, SPAG6, SPATA6, SPATS2L, SPINK5, SPINT1, SPON2, SPOUT1, SPPL2B, SPRR3, SPTBN2, SPTLC2, SQLE, SRP72, SRRT, SRSF1, SRSF10, SRSF6, SRSF9, SRY, SSX1, SSX2IP, SSX3, ST6GAL1, ST7L, ST8SIA2, STAB2, STAC, STAM2, STAR, STARD13, STAT4, STAT6, STC1, STK38, STK4, STMN3, STMN4, STRN, STX12, STX6, SUPT16H, SYDE1, SYNE1, TAAR5, TACC1, TACR3, TADA2A, TAF1, TAP2, TAPT1, TAS2R9, TAT, TBC1D16, TBC1D30, TBC1D4, TBC1D8B, TBCE, TBL1Y, TBX19, TBX2, TBX6, TCAF1, TCF3, TCIM, TDO2, TEF, TEK, TEKT2, TESK2, TEX11, TEX13A, TEX14, TEX15, TFAP2A, TFCP2L1, TGFB2, TGFBRAP1, TGOLN2, TH, THAP4, THOC1, THPO, THRA, THRAP3, THRB, TIA1, TIAL1, TIAM1, TIMM8A, TIMP4, TLE5, TM4SF20, TMEM120B, TMEM144, TMEM231, TMEM259, TMEM39A, TMPRSS2, TMPRSS6, TMX4, TNC, TNFRSF10D, TNFRSF4, TNFSF11, TNIP3, TNK2, TNN, TNNI3, TNP2, TNPO3, TNXB, TOB2, TOMM40, TOMM70, TOP6BL, TOR1B, TP53I11, TP63, TPM2, TPSAB1, TPSD1, TRADD, TRAPPC4, TREX1, TRIM14, TRIM2, TRIM21, TRIM3, TRIO, TRO, TRPM8, TRPS1, TRPV5, TSHZ2, TSSC4, TTC12, TTC19, TTC23, TTC39A, TTI2, TTN, TUBA1B, TYMP, TYRO3, TYW2, UAP1L1, UBAP1, UBB, UBC, UBE2D4, UBE2G2, UBE2K, UBE2N, UBE3C, UBR7, UCN, UGCG, ULK1, ULK2, UMPS, UNC93A, UNG, UQCRC2, USP10, USP18, USP34, USP48, USP53, UTP18, VAV3, VCAM1, VCP, VN1R1, VPS13D, VPS16, VPS33B, VTCN1, WARS1, WARS2, WDHD1, WDR55, WDR76, WIZ, WNT16, WNT5B, WNT6, WWC2, XIAP, XPNPEP3, XRCC5, YBX1, YES1, YIPF4, YY1AP1, ZBTB35, ZBTB7C, ZC3H7B, ZCCHC2, ZFAND3, ZFHX4, ZFPL1, ZFR2, ZMYND8, ZNF106, ZNF112, ZNF134, ZNF154, ZNF16, ZNF175, ZNF3, ZNF324B, ZNF335, ZNF407, ZNF428, ZNF44, ZNF440, ZNF484, ZNF672, ZNF696, ZNF771, ZNF787, ZNF80, ZNF804A, ZNRD2, ZSCAN2
Column: Table_3.XLSX-PTSD_TE-Unnamed_1
Caption: The entire list of genes with their espective gene significance and module membership correlation values across all modules identified in TE/Cont comparison  Click here for additional data file

Paper: PMC8060466 (part 1 of 2)
